Paper: PMC5472884
Source: Rummagene, which extracts columns of genes from supplementary tables. Genes are given as human symbols even where the study used another organism, and not in the table's order.

Column: 12885_2017_Article_3403.nxml--Antigen
Caption: Blood samples were stained using CD4-AlexaFluor488, CD3-PE and CD8-PECy7 antibodies as detailed in Table **1**  List of antibodiesBDCA-1 (CD1c)BDCA-2 (CD303)BDCA-3 (CD141)HLA-DRCD3CD14CD16CD19CD56CD40CD4CD8Foxp3CD25CD127Ki67ICOSCD38Bcl-2
Genes (10): CD19, CD40, CD38, NCAM1, IL7R, CD8A, ICOS, BCL2, CD14, CD4
